Gene lists read by software from the paper's tables and supplementary files (Rummagene). Names were converted to human gene symbols, whatever the organism studied; row order is not kept.

Genes (14): ACACB, ADAMTS4, CADM4, EGFL7, JCHAIN, LYZ, MFAP2, MGP, NDFIP1, PDGFRL, SEMA3A, SERPINE2, TAOK2, UBA52
Column: onc2017341x3.docx-0-Gene
Caption: Click here for additional data file

Genes (52): ADAMTS4, ALB, APOB, B3GNT9, BMP1, BPIFB1, CAMP, CCN1, CEMIP, CKM, CLU, COL14A1, CYTH2, DCD, DSC1, ERC2, ESRP1, FLG2, H1-3, HAPLN3, HRNR, HTRA1, IL24, ITIH2, ITM2B, KPRP, KRT78, MYO9B, MYZAP, NUSAP1, OAF, PAGE5, PDGFRL, PFKFB4, PLAT, PLG, PLTP, PRPF40B, PTMS, RCOR2, S100A7, SCLT1, SERPINE2, SERPINF1, SHROOM3, SPATA7, TAOK2, TGFBI, TIMP3, TMCC2, TNC, UBA52
Column: onc2017341x3.docx-1-Gene
Caption: Click here for additional data file

Genes (102): ABCB1, ACTL6B, AMPD3, ANKLE2, ATF3, ATP6V1F, BCL10, BCL7A, BTD, CALCOCO1, CCDC57, CCNH, CERS1, CGGBP1, COMMD10, COTL1, CSTB, DBNL, DDX3Y, DHX8, DNAJB4, DST, DTD1, DTX3L, EDA, FOSB, FYCO1, GATM, GLS2, H1-1, H1-2, H2AC20, H2BC14, H2BC26, HERPUD1, HMGA1, HMGN2, HMGN4, HMGN5, HMOX1, HNRNPU, ISY1, ITPK1, JUNB, KIF7, KRT36, LACTB2, LEPROTL1, LHFPL2, LIMA1, MAPK12, MCFD2, MOCOS, MON2, MRPL30, MT2A, MTCL2, NHSL1, NME1, NME2, NSFL1C, PARP14, PDK3, PIN4, PLEKHA5, PLEKHO2, PPFIBP1, PPP1R18, PPP4R3B, PRNP, PSMD9, PSME3IP1, PTMA, PYCARD, RAB3D, RALGAPA2, RBM33, RETREG2, RFK, RNF126, RPS27L, SERPINB2, SERPINB8, SERPINE2, SLC41A3, SLC43A3, SLC4A7, SMARCB1, SPPL2A, SRPX, STAM, STARD3NL, TEAD3, TNPO2, TOM1, TSG101, TTL, UBE2F, ZCCHC8, ZFC3H1, ZNF428, ZNF609
Column: onc2017341x3.docx-2-Gene
Caption: Click here for additional data file

Genes (101): ABCB1, ACTL6B, AMPD3, ANKLE2, ATF3, ATP6V1F, BCL10, BCL7A, BTD, CALCOCO1, CCDC57, CCNH, CERS1, CGGBP1, COMMD10, COTL1, CSTB, DBNL, DDX3Y, DHX8, DNAJB4, DST, DTD1, DTX3L, EDA, FOSB, FYCO1, GATM, GLS2, H1-1, H1-2, H2AC20, H2BC14, H2BC26, HERPUD1, HMGA1, HMGN2, HMGN4, HMGN5, HMOX1, HNRNPU, ISY1, ITPK1, JUNB, KIF7, LACTB2, LEPROTL1, LHFPL2, LIMA1, MAPK12, MCFD2, MOCOS, MON2, MRPL30, MT2A, MTCL2, NHSL1, NME1, NME2, NSFL1C, PARP14, PDK3, PIN4, PLEKHA5, PLEKHO2, PPFIBP1, PPP1R18, PPP4R3B, PRNP, PSMD9, PSME3IP1, PTMA, PYCARD, RAB3D, RALGAPA2, RBM33, RETREG2, RFK, RNF126, RPS27L, SERPINB2, SERPINB8, SERPINE2, SLC41A3, SLC43A3, SLC4A7, SMARCB1, SPPL2A, SRPX, STAM, STARD3NL, TEAD3, TNPO2, TOM1, TSG101, TTL, UBE2F, ZCCHC8, ZFC3H1, ZNF428, ZNF609
Column: onc2017341x3.docx-3-Gene
Caption: Click here for additional data file

Paper: PMC5799768
